Paper: PMC12245797
Gene lists read by software from the paper's tables and supplementary files (Rummagene). Names were converted to human gene symbols, whatever the organism studied; row order is not kept.

Column: Data_Sheet_2.xlsx-Lactylation_modification_gene_s-Gene
Genes (314): CBX5, TKT, ARID3A, H2AX, RBM10, PCMT1, SMARCA5, UPF1, PFKP, TMSB4X, EEF1G, PPIL4, PHF6, HLTF, ECHDC1, S100A11, STMN1, ILF3, H2BC13, RBM17, H2BC14, ARPP19, NUDT5, LEMD3, WDR33, NOC3L, HDGF, PFKM, DDX46, TMA7, PGK1, TOP2B, H1-5, SSB, XPO5, DECR1, TMPO, EIF3D, HEXIM1, LRPPRC, EIF4G1, VARS1, JMJD1C, PRDX1, C19orf53, HNRNPK, HNRNPM, PSME3IP1, EAF1, EHMT2, ZRANB2, PRAM1, SET, CCT5, PAK2, KRT10, CALML5, ZC3H4, ZC3H18, ADAR, SARNP, RANBP2, NUCKS1, MBP, PTMA, H2BC18, THRAP3, RB1, RPL13, SPR, GFAP, RSL1D1, CDYL, HMGN4, PPIA, H2AJ, SRP14, H2AZ2, CHD4, POLDIP3, MKI67, PRPF6, SF3A1, HNRNPD, ZNF280C, RPL24, SAFB, PRCC, ACIN1, FABP5, RPL22, SH3GL1, ZNF706, NOLC1, H3C1, NUCLEOLIN, HMGA1, U2AF2, RPL29, BZW1, PABPN1, DDX18, GATAD2A, MTA1, RAN, GTF2F1, RCC2, ZNF207, NUDT21, PDAP1, FUBP1, PABPC1, MAP2K4, CALD1, CSRP1, NHLRC2, ALYREF, COPS4, ZNFX1, DDX17, EEF2, TCOF1, MNDA, GATAD2B, DDX21, PPP1CC, RECQL, HDGFL2, CDV3, H1-2, IARS2, LAP3, LCP1, CCNA2, WBP11, RIMS1, DDX5, ZYX, TPM4, PCBP2, WAS, SNRPA1, ALB, H2BC9, MSN, YLPM1, TSSC4, RALYL, CRABP2, CBX3, DDX3X, HSPE1, VIM, NUP133, HMGB1, H3-3A, CALM1, PHC3, DHX9, ALDH1A1, DHX16, RBMX, ALDOA, EEF1A1, CACYBP, SMC3, PSMC1, FLYWCH2, CFDP1, ADNP, LGALS1, MTA2, H2BC21, HNRNPF, HNRNPA1, NSUN2, HNRNPU, PSMA7, HDAC1, IFI16, IRF2BP2, RPL14, JPT2, H3C15, CWC15, SRRM1, SMARCC1, MAPRE1, FAM50A, NPM1, BOLA2, H1-3, CHERP, CNN2, EMG1, ZMYM3, BZW2, ARGLU1, DDX42, TPR, RBM39, DDX39A, HMGN3, U2SURP, H2BC26, S100A4, PFN1, TP53, DFFA, EIF3J, TRIR, SATB1, PARP1, HNRNPH1, UBE2M, SUMO2, HCFC1, PPP1CB, HMGN2, ILF2, HNRNPL, GAPDH, ARID3B, LSP1, NEFL, WIZ, KIF2C, MAGOH, AHNAK, KHDRBS1, KHSRP, G6PD, BTF3, RFC4, PPM1G, SMARCC2, PES1, PCBP1, RBM25, XRCC4, FKBP3, DDX39B, H2AZ1, SF3B1, RFC1, CALR, S100A6, H2BC12, MDC1, MPHOSPH6, RPA1, RPS11, NONO, PTBP1, CSRP2, CDC5L, GIGYF2, MBD2, JPT1, ENSA, H2BC3, PRKDC, TRIM28, RACGAP1, HDAC2, H2BC5, RRP1B, MYH13, GTF2I, SRRM2, CEBPZ, PPP1R2B, ALDOB, SFPQ, MAGOHB, BCLAF1, NOP2, SOD1, THOC2, PKM, RPS27A, UBE2E1, PDLIM1, BRD4, CNN3, HNRNPC, IK, CBR1, PCNP, KRT1, LDHB, H4C1, HMGN1, ACAT2, RPL5, EIF4H, RBM14, RPS23, CD2BP2, H2BC17, ARID1A, TERF2, SUB1, HSDL2, EIF4G2, EDF1, ENO1, H2BC15, IKZF1, DDX41, NCDN, THUMPD1, DHRS7, NUP50
